Paper: PMC3170379
Source: Rummagene, which extracts columns of genes from supplementary tables. Genes are given as human symbols even where the study used another organism, and not in the table's order.

Column: pone.0024662.s002.xls-Sheet1-Unnamed_1
Caption: and the top 500 down regulated genes from the gastric cancer-specific genes were used (**Table S1**)  A list of 500 up regulated and 500 down regulated genes in gastric cancer, used as input query into Connectivity Map. (XLS)  Click here for additional data file
Genes (432): ABCD1, ABHD11, ABLIM2, ACTL6A, ADAMTSL2, ADORA2B, ADPGK, ADRM1, AGMAT, AGPAT2, AGRN, AHCY, ANAPC11, ANLN, ANOS1, ANXA13, ANXA2, APMAP, APOC1, ARSL, ASCL2, ASPM, ASS1, ATP1A1, ATP1B3, AUNIP, AURKA, AURKB, BANF1, BBLN, BCAP31, BCL2L12, BMP1, BOP1, BPNT2, BRIX1, BYSL, C1QTNF5, C2, C4BPA, CALU, CAMK2N1, CASK, CBX2, CCNA2, CCNB1, CCNB2, CCND2, CCNE1, CCT3, CCT6A, CD55, CDA, CDC25A, CDCA3, CDCA4, CDCA5, CDCA7, CDCA8, CDH11, CDH17, CDH3, CDK4, CDKN3, CDX1, CEACAM1, CEACAM6, CEBPB, CELSR3, CEMIP, CENPA, CENPF, CENPK, CENPN, CENPW, CEP55, CHEK1, CHRDL2, CKS1B, CKS2, CLDN1, CLDN2, CLDN3, CLEC11A, COL10A1, COL11A1, COL12A1, COL15A1, COL18A1, COL1A1, COL1A2, COL3A1, COL4A1, COL4A2, COL5A2, COL6A3, COL7A1, COL8A1, COMP, CPNE1, CPXM1, CRABP2, CST1, CTHRC1, CTNNB1, CTPS1, CTSA, CTSB, CTSV, CTXN1, CXCL1, CXCL6, CXCL8, DAP3, DAPK3, DAZAP1, DCAF13, DDAH2, DDX21, DKC1, DLGAP5, DNTTIP1, DTYMK, DUSP14, EEIG2, EIF6, ELK1, ENC1, EPHB1, EPHB2, ERF, ESM1, EXO1, EXOC7, EXOSC4, EXOSC5, F12, F2R, FANCI, FBXO32, FERMT1, FGFR4, FJX1, FKBP1A, FNDC1, FOXD2, FOXS1, FSCN1, FSTL3, FUOM, GAPDH, GDPD5, GGH, GINS2, GJB1, GJB2, GLA, GPAA1, GPR35, GPRC5A, GPSM2, GRINA, GRN, GTF2F2, GTF2IRD1, H2AX, HAPLN3, HDGF, HENMT1, HEPH, HEYL, HILPDA, HKDC1, HMGB1, HMMR, HOXA10, HOXA13, HOXA9, HOXB5, HOXB7, HOXC6, HOXC8, HOXC9, HSD3B7, HSP90AB1, HSPD1, HSPE1, HSPH1, HTRA1, IER5L, IFI6, IFITM1, IFITM2, IFITM3, IGF2BP3, IGFBP4, IL11, IL13RA2, IL24, ISLR, ITGA2, ITGB1, JAG2, JPH1, KIF14, KIF20A, KIF23, KIF2C, KLF5, KLK10, KLK6, KLK7, KPNA2, KRT17, KRT6B, LAMC2, LAPTM4B, LDHA, LIPG, LMNA, LMNB2, LOXL1, LRFN4, LRP8, LRPAP1, LY6E, LY75, MACROH2A1, MAD2L1, MAFA, MARCKSL1, MARVELD3, MCM2, MED30, MELK, MFAP2, MISP, MLLT11, MLXIPL, MMP1, MMP3, MMP7, MND1, MPHOSPH10, MRPL47, MRPS17, MSRB1, MSX1, MTHFD1L, MTMR11, MUC12, MYB, MYH14, MYO1B, NABP2, NDC80, NID2, NIFK, NME1, NNMT, NOP56, NOX4, NOXO1, NUDT5, NUF2, NUSAP1, NXT1, OIP5, OLFML2B, OSM, PABPC3, PAICS, PARP10, PARP12, PARPBP, PBK, PCNA, PDGFRB, PDRG1, PDSS1, PELP1, PGM2L1, PHF13, PHF19, PHLDA3, PIMREG, PKM, PKMYT1, PLA2G2A, PLA2G7, PLAU, PLEKHS1, PLXDC2, PMEPA1, POLQ, POM121, PON2, POP7, PPIAL4A, PRC1, PRKCQ, PRND, PRR7, PRRX1, PRSS22, PSRC1, PTGS2, PTK7, PTMS, PTPN12, PTTG1, PUS7, PYCARD, PYGB, RAB15, RAB1B, RAB31, RAC1, RAD51AP1, RAP2A, RARRES1, RCC2, RCN1, RCN3, RECQL4, RFC3, RFC5, RHEB, RNF24, RPL34, RPL6, RPL8, RPP25, RPP40, RPS21, RRS1, RUMY1, S100A10, S100A11, S100A16, S100A3, SAC3D1, SACK1D, SALL4, SAPCD2, SCML1, SDS, SECISBP2, SELE, SERPINB5, SERPINE1, SERPINH1, SFRP4, SKP2, SLC12A9, SLC1A5, SLC35B2, SLC39A10, SLC39A4, SLC43A3, SLC4A11, SLC52A3, SLC5A6, SMS, SNRPB, SNRPF, SNX8, SPOCK1, SPON2, SPP1, SPR, SREBF1, STAT1, STEAP1, STRA6, SULF1, SULF2, SULT2B1, TBCB, TEAD4, TFAP2A, TFF3, TFPT, TFRC, TGFBI, TGM2, THBS1, THBS2, THBS4, THOP1, THY1, TIMP1, TINAGL1, TMEM176A, TMEM237, TNFAIP6, TNFRSF10B, TNFRSF11B, TNFRSF12A, TNFRSF6B, TOP2A, TRAF2, TRIB3, TRIM28, TRIM29, TRIP13, TRMT6, TTYH3, TUBA1A, TUBB, TUBB3, TYMS, UBE2C, UBE2I, UBE2S, UBE2T, UBTD1, UHRF1, UPP1, USF2, VIL1, VSNL1, VWA1, WDR72, XPR1, YBX2, YME1L1, YWHAG, ZIC2, ZNF239, ZNF462, ZNF703

Column: pone.0024662.s002.xls-Sheet1-Unnamed_3
Genes (410): ABCA8, ABCC5, ABCC8, ACACB, ACAT1, ACSM3, ADA, ADA2, ADAM28, ADGRG2, ADH1A, ADH1B, ADH1C, ADHFE1, ADIRF, ADRB2, AFF3, AK3, AKR1B10, AKR1C3, AKR7L, ALAD, ALDH1A1, ALDH3A1, ALDH6A1, AMPD1, AMTN, ANG, ANGPTL3, ANKRD22, ANKRD36B, ANXA10, APLP1, APOBEC2, AQP4, ARHGAP24, ASB16, ASCC2, ATP4B, ATP6V0E2, AXDND1, AZGP1, B3GAT1, BCAT2, BEX4, BNIP3, C1orf116, C5, C6, C9orf152, CA2, CA4, CA9, CAMK1G, CAPN13, CAPN9, CAVIN2, CBS, CCDC106, CCDC25, CCKBR, CCL14, CCPG1, CD27, CD36, CD7, CD79A, CDC50B, CDH2, CDK12, CFD, CGNL1, CHGA, CHIA, CHRD, CHRM3, CHST3, CIDEA, CIRBP, CITED2, CKB, CKM, CKMT2, CLCNKA, CLDN18, CLEC3B, CLIC6, CMTM4, CNTD1, COBLL1, COL4A5, COL4A6, COL9A2, CPA2, CPEB3, CTIF, CTSE, CXCL12, CXCL14, CXCL17, CYB5R1, CYFIP2, CYP2C18, CYP2C9, CYP2S1, CYP3A5, CYP4F12, CYSTM1, CYTIP, DBT, DCXR, DERL3, DGKD, DGLUCY, DHRS7, DIPK1C, DISP1, DNASE1, DNER, DOCK2, DPT, DRD5, EAF2, ECHDC2, ECI2, ECRG4, EDARADD, ELL2, ENPP5, ENTPD5, EPB41L4B, EPN3, ERP27, ESRRG, ETNK1, ETNPPL, EXOG, FA2H, FABP4, FAM107A, FAM107B, FAM13A, FBP2, FBXL13, FCGBP, FCRL2, FGA, FHL1, FLRT3, FMO5, FNDC5, FOLR1, FOXA2, FRMD1, FXYD4, GABRB3, GADD45G, GALE, GAMT, GATA5, GBGT1, GC, GCNT2, GFRA2, GHR, GHRL, GKN1, GKN2, GLUL, GNG7, GNMT, GPAT3, GPER1, GPRC5C, GPT, GPX3, GSTA1, GSTA2, GSTA4, GSTM3, GUCA2B, HADH, HBA1, HDC, HIP1R, HIPK2, HOMER2, HPCAL1, HPN, HSPB8, HYAL1, IDH2, IGFBP2, IL11RA, IL18RAP, IL1R2, INPP5J, INSIG1, IQGAP2, IRAG2, IRF4, IRX2, IRX3, ISG20, ISL1, ITPKA, JSRP1, KANK4, KCNAB1, KCNE2, KCNJ13, KIT, KLF2, KLF9, KLK11, KRT20, LAG3, LAX1, LDHB, LIFR, LINGO2, LRRC17, LRRC31, LTF, LYVE1, MAF, MAMDC2, MAOA, MAP4K1, MCEE, ME3, MECOM, MFAP4, MFAP5, MLPH, MMP24, MMRN1, MPC1, MRAP2, MRGPRD, MST1, MT1A, MT1E, MT1F, MT1G, MT1H, MT1M, MT1X, MTURN, MUC5AC, MUCL3, MYH11, MYRF, MYRIP, NEDD4L, NFIC, NKX6-2, NMRK1, NPAS1, NPY, NQO1, NRG4, NSG1, NUCB2, ORM2, OSBPL7, OSGIN1, OXCT1, P2RX6, P2RY2, P3H2, PABPC4, PACSIN1, PAQR8, PBLD, PCOLCE2, PDGFD, PDIA2, PDILT, PDK4, PELI2, PGA5, PGC, PGM5, PI16, PIK3C2G, PLA2G1B, PLAAT2, PLAC8, PLCG2, PLCXD1, PMM1, PNOC, PNPLA7, POU2AF1, PPFIBP2, PPP1R16B, PPP1R3C, PPP2R5A, PROM2, PRSS8, PSCA, PSORS1C1, PTER, PTGDR2, PTGR1, PXMP2, RAB11FIP2, RAB26, RAB27A, RASSF6, RBPMS2, RDH12, REC8, RFLNA, RGS11, RIMS3, RNASE4, RNLS, RORC, RPRM, SBSPON, SC5D, SCARA5, SCGB2A1, SCIN, SCNN1B, SCNN1G, SCTR, SEC14L5, SELENBP1, SEMA4A, SERPINA5, SGK1, SH2D5, SH3GL2, SIDT2, SIGLEC11, SLC22A23, SLC25A4, SLC26A9, SLC2A12, SLC44A2, SLC60A1, SLC7A8, SLC9A1, SLC9A2, SLC9A4, SMIM11, SMIM14, SNRPN, SORBS2, SOSTDC1, SOX21, SPATA20, SPTSSB, SST, SSTR1, STOX2, STX12, STX19, SUCLG2, SULT1C2, SULT2A1, SYNGR1, SYNJ2BP, SYNPO2, SYT4, SYTL2, SYTL4, TBC1D14, TCEAL2, TCN1, TENT5A, TENT5C, TFCP2L1, TFF1, TFF2, TM7SF2, TMED6, TMEM100, TMEM171, TMPRSS2, TMT1A, TNFRSF13B, TNFRSF17, TNFSF11, TPD52L1, TRIM50, TRIM73, TRIM74, TRPV6, TSC22D3, TSPAN32, TXNDC5, TXNIP, TXNRD2, UBE2J1, UBL3, UGCG, UGT2B10, UGT2B17, VILL, VNN2, VSIG1, VSIG2, WASF3, XYLT2, ZNF385B, ZNF467

Column: pone.0024662.s003.xls-AGS_KATO_III_saha_ATG_g149_clus-Unnamed_1
Caption: we conducted supervised analysis of the autophagy-related gene set (80 genes and 149 probes; **Table S2**)  A list of 80 autophagy-related genes (149 probes), used for supervised analysis ( Figure 2B ). (XLS)  Click here for additional data file
Genes (25): AKT1, AMBRA1, APP, ARSA, ATG10, ATG12, ATG16L1, ATG16L2, ATG3, ATG4A, ATG4B, ATG4C, ATG4D, ATG5, ATG7, ATG9A, ATG9B, BAD, BAK1, BAX, BCL2, BCL2L1, BECN1, BID, BNIP3

Column: pone.0024662.s003.xls-AGS_KATO_III_saha_ATG_g149_clus-Unnamed_3
Genes (27): CASP3, CASP8, CDKN1B, CDKN2A, CLN3, CTSB, CTSS, CXCR4, DAPK1, DRAM1, EIF2AK3, EIF4G1, ESR1, FADD, FAS, GAA, GABARAP, GABARAPL1, GABARAPL2, HDAC1, HGS, HSP90AA1, HSPA8, IFNA2, IFNA4, IFNG, IGF1

Column: pone.0024662.s003.xls-AGS_KATO_III_saha_ATG_g149_clus-Unnamed_5
Genes (31): DRAM2, EVA1A, INS, IRGM, MAP1LC3A, MAP1LC3B, MAPK14, MAPK8, NFKB1, PIK3C3, PIK3CG, PIK3R4, PRKAA1, PRKAA2, PTEN, RAB24, RB1, RGS1, RPS6KB1, SNCA, SQSTM1, TGFB1, TGM2, TMEM74, TNF, TNFSF10, TP53, TP73, ULK1, ULK2, UVRAG
